Paper: PMC4487986
Source: Rummagene, which extracts columns of genes from supplementary tables. Genes are given as human symbols even where the study used another organism, and not in the table's order.

Column: 11689_2015_Article_9113.nxml--Human_protein-_coding_gene
Caption: In zebrafish, of the 3**2**  Phenotype of available knockout/knockdown models for highly conserved 22q11.2 deletion region genes (n = 17)GenebPRODHDGCR14SLC25A1HIRAMRPL40UFD1LCDC45GeneaTBX1TXNRD2TANGO2DGCR8TRMT2AMED15PI4KASNAP29AIFM3SLC7A4
Genes (22): ARVCF C22orf39 CLDN5 COMT CRKL DGCR2 DGCR6 GNB1L GP1BB GSC2 KLHL22 LRRC74B LZTR1 P2RX6 RANBP1 RTN4R SCARF2 SEPTIN5 SERPIND1 THAP7 TSSK2 ZDHHC8
